Paper: PMC7176284
Source: Rummagene, which extracts columns of genes from supplementary tables. Genes are given as human symbols even where the study used another organism, and not in the table's order.

Column: pcbi.1007753.s008.xlsx-2_MYCN-NA_NBL_Multimodal_Genes-gene
Caption: 358 genes were found to be potentially druggable by the Drug Gene Interaction Database (**S1 File**)  TARGET MYCN-NA neuroblastoma supplementary data.(XLSX)  Click here for additional data file
Genes (572): DMC1, ISLR2, BAG3, NAT16, BMP2, SOX17, RIMKLB, PTPN20, DBH, SFRP2, FOXC1, FIBIN, TACC3, SERPINB6, HP, PCDHA6, SDS, DCTN2, TTLL6, PHOX2B, KCNK5, NIBAN3, LY6H, CMTM5, EPHA8, TAC1, ZNF467, CTAG2, GSTM1, GAS7, GABRP, NR4A2, ERRFI1, KCNT1, UHRF1, TBC1D3D, TARS3, LCN1, SHISA9, MAGEA4, MGST1, MPZ, PLLP, CA14, PLA2G4A, SPRYD3, RABEPK, ASPM, NRXN3, PTGS2, ARHGEF25, GNGT1, NMNAT2, CTSB, MYBL2, RALYL, HTR3A, CCAR1, PCDHA10, CCL8, KIF11, ABCB1, FBN3, SPC24, EYS, HJURP, GPR61, MBD6, CXorf49B, CSRNP1, GTSF1, CPAMD8, HMGN5, CKS2, COL20A1, IGSF10, PLK1, TLX3, MOXD1, CELSR3, CSAG1, CYP2E1, CABP4, FAM162B, ZCCHC24, COL9A3, TRIM54, STMN2, AFAP1L2, SLCO1A2, MAGEA2, FGF10, CALB2, HERC3, SOD2, YJEFN3, CES1, TMC2, FHAD1, NPIPA8, LRIG3, MUC3A, VIP, PRSS12, PPP1R3C, BRINP3, ACTN2, CXCL8, SLC11A1, PIWIL2, FGF1, CPNE6, CCDC171, MARCHF9, PERP, TFAP2B, F2RL1, ST6GALNAC2, SULT1A4, TRIP4, COXFA4L3, STAR, MAGEA10, MARCKSL1, SCG5, SIRPB1, APOD, EPCAM, RIPK2, NFIX, PAPSS2, TSPAN31, ATP23, RCAN3, ITGB8, DIRAS3, ATAT1, MIPEP, PDZK1, SLC44A3, F8A3, AGAP2, LAMB3, GDAP1L1, CSAG3, PCOLCE2, RGN, XCL1, NKX6-1, PLAUR, AP5B1, BAMBI, PLEKHD1, FMO3, LAMA1, SPATC1L, PLP1, FZD2, ADRA1B, MYOM1, CPT1B, NPTX1, ADORA3, GPM6B, EXOC4, STUM, PROSER2, CTSL, PROS1, DTL, OTOF, CDH7, BIRC5, NPM2, CRH, PHLDA2, SMN2, PTX3, CDC45, OLR1, HSD11B1, FAM50B, HACL2, OR2I1, SMIM5, TRIM46, FOSL1, METTL1, GSTM5, CTH, PPP1R1C, LNX1, IQGAP3, NMRAL1, RBM14-RBM4, DEPDC1B, CDC20, PXDNL, TOP2A, HFE, PLPP2, F3, NUF2, FTL, CLCF1, LYVE1, TLCD3B, BNC2, PCDHGB7, DIRAS1, MET, KIF2C, NPAS4, CDK4, SLC17A5, UCN3, CDCA7, DLX5, GPM6A, PTTG1, ESPL1, GRIN3A, SULT1A3, RGPD1, TIMELESS, MYOT, SCARB1, FSTL5, NKX6-2, B4GALNT4, CEP15, DNAJC5G, PRR19, POU4F2, PRKD1, AURKA, PTHLH, CLEC4M, C1orf53, NMNAT3, RTL1, CXCL11, CALB1, EXO1, STK36, RYR1, IL24, KRT7, CHRDL1, SLC25A18, HOXD10, SPINK5, TMSB15A, TUBB4A, MT1M, PDE8B, CBLN4, IL17RE, FCRL3, FZD5, CTAG1B, PCDHGA9, CPLX3, CLASRP, FGF19, SLC16A4, PIP4K2C, ERBB3, WLS, XAGE1B, SOAT1, PRDM8, ENDOD1, PEX5L, NSD1, ETFB, TCL1A, BCHE, TGFB2, MND1, VTN, NUSAP1, P4HA3, LAMA2, SH3GL3, FGFRL1, PENK, KIF20A, CUX2, SBSPON, SHD, MAGEA6, TPD52L1, DISC1, PRRG3, WNT6, KIF23, ST3GAL4, STEAP1B, FOXM1, CXXC4, CTDSP2, CXCL13, ITIH5, TERT, AKAP19, GCNT2, IL1RAP, LILRA6, HCRT, MGARP, IL6, MMRN1, TPSAB1, LMCD1, GINS1, DLGAP5, SYNJ2, HAND1, SYCE1, FAM20C, ALKAL2, BMPER, NRN1, MAGEA11, C1QTNF9B, COG5, SLC30A3, HPCAL1, DRGX, P4HTM, MAGEA3, LAMC3, IRF6, TNFSF8, FERD3L, LOC102724971, CD19, GTSE1, LMO3, ECEL1, FCRLA, NCAPH, S100A1, TSFM, HRH1, CHODL, SERPINA3, TROAP, JPH3, GPD1, RFX2, RHBG, UBE2C, PNOC, PIMREG, SBK1, TUBA3C, PTGS1, COL23A1, FAM153A, TMEM132D, FNDC10, FCRL1, OLFM1, CERS4, PNMA6A, KANK4, GZMB, RNF212, PI16, SYNPR, APOL4, TTYH1, SOX12, MDM4, RAB34, GPAT2, MUC15, TIPE3, PPM1J, APLN, COL28A1, CBS, PAGE2, FRMPD1, TNNT1, CD163L1, VMO1, GAPT, AGTR1, SLC12A8, POMC, CRISPLD1, WNT11, DNAJB1, NAMPT, ANLN, MAN2C1, CD1E, KIFC1, FRMD6, NELL1, MAGEC2, NAP1L2, PLPPR3, ANXA3, RRAD, TFPI2, HOXC4, EBF3, SERINC2, TDRD12, TP53TG3B, PIWIL1, RORC, ITGA2, LUC7L2, INHBA, EXTL1, TPSB2, EZH2, CELF3, RELN, MS4A1, TPX2, ANKZF1, CDH18, STX11, IL1RN, CSAD, CR2, GREB1, ABCA8, ANOS1, CD5L, DTX3, NDN, CSAG2, KRT9, CD24, SFN, PKMYT1, SLC35F1, DNAJA4, ELL2, CXorf49, RAD51AP1, TWIST1, TMEM179, CDCA5, FBXO32, LMO1, MEDAG, C16orf89, PRC1, FAXDC2, LIMS1, AXL, XAGE1A, DACH1, PNMA3, HOXC10, TCEAL6, PYY, LATS2, CDK1, NECTIN4, SMIM24, USP53, NPIPB4, NGB, ADRB2, FCER2, P3H2, MARCO, FXYD7, CPT1C, TMEM233, FPR1, GATD3, CYP27B1, PBK, IFTAP, MAD2L1, IGLON5, ZNF683, MYL4, RXRG, GLT8D2, TTK, PAGE2B, RNF182, RDH10, CHIT1, CRYBB2, RSPO4, CDCA8, TAFA1, RBM20, AURKB, HEPH, CELF5, TM4SF4, MARCHF3, BANK1, MAGEA12, PLA2G2A, E2F1, STEAP1, ANKRD24, EYA4, EFCAB10, LRRN1, CCNB2, CPED1, OS9, CLDN3, CENPF, PRAME, TGFBR3, CEMP1, MMP1, MARK4, TNNI3, ORC6, PLCXD3, CRABP1, DKK1, NCAN, KRABD1, MAGEA1, TSACC, RIMS4, GALNTL6, MAL2, ARL4C, GATA3, PTPMT1, CHI3L2, ECRG4, CYP21A2, MYO5B, MKI67, BUB1B, LY6G5B, SYCP2L, MACROH2A2, SLC47A1, TOP1MT, TCN2, NKAIN4, CENPV, NNAT, FANCI, LIF, EEF1AKMT3, PPP1R26, EXD3, POLE2, ALDH1A2, FDX1, GNA15, KNL1, CACNG7, SOX10, FST, PLK3, STARD13, ZC4H2, CACNA2D3, AKAIN1

Column: pcbi.1007753.s008.xlsx-7_DGiDB_Druggable_Genes-search_term; pcbi.1007753.s008.xlsx-7_DGiDB_Druggable_Genes-match_term; pcbi.1007753.s008.xlsx-8_Druggable-Gene-Cell-Correlati-gene
Caption: 358 genes were found to be potentially druggable by the Drug Gene Interaction Database (**S1 File**)  TARGET MYCN-NA neuroblastoma supplementary data.(XLSX)  Click here for additional data file
Genes (338): AXL, FZD5, PLPP2, LILRA6, TRIM46, SLCO1A2, LMCD1, RSPO4, GPM6A, HCRT, CD5L, HTR3A, EZH2, DACH1, SLC47A1, PLA2G2A, FST, TNFSF8, STK36, GSTM1, DBH, SLC25A18, PCOLCE2, VMO1, F2RL1, HFE, DTL, BIRC5, TCL1A, CPNE6, MUC3A, ADRB2, LIF, MGST1, ERRFI1, NAP1L2, MAGEA2, CXCL13, CES1, ISLR2, LAMA2, IRF6, CDCA5, CSAD, HP, KDM5D, PPP1R26, ITGA2, SOAT1, CHI3L2, CRH, COL28A1, CPLX3, NPAS4, CDK1, CYP21A2, KIF11, RHBG, NSD1, PNOC, P4HTM, CD163L1, EYS, PTPN20, PPP1R3C, MND1, RGN, GSTM5, PLP1, TERT, CA14, PDE8B, LOC102724971, HMGN5, POLE2, CENPF, PTGS2, ERBB3, PHOX2B, LCN1, LATS2, TTYH1, FMO3, RORC, TAC1, PYY, ASPM, FZD2, RELN, MET, PKMYT1, CD19, IL6, BUB1B, RYR1, CBLN4, SIRPB1, STEAP1, CYP27B1, HRH1, PAPSS2, FOXM1, CELSR3, ADORA3, CACNG7, ANKZF1, TMC2, DLGAP5, IL1RN, SCG5, CXCL8, LRRN1, CPAMD8, ESPL1, SHISA9, ST3GAL4, POMC, PI16, FGF10, GPR61, PRKD1, TTK, NKX6-1, GAS7, BMP2, DIRAS3, ABCA8, AFAP1L2, FGF1, EPHA8, SBK1, GRIN3A, RRAD, IL17RE, GTSE1, TFPI2, LAMA1, SLC11A1, PTPMT1, CHRDL1, CENPV, SMN2, MAD2L1, CKS2, TPD52L1, HSD11B1, RCAN3, TGFB2, FXYD7, LMO1, CCL8, WNT6, MPZ, ABCB1, C1QTNF9B, DKK1, NPM2, BRINP3, CSAG2, PPP1R1C, PLAUR, SPRYD3, PROS1, CRABP1, FIBIN, LY6G5B, PTTG1, INHBA, CACNA2D3, TCN2, UBE2C, FAM20C, PTGS1, CDK4, KIF23, UHRF1, TFAP2B, AGTR1, USP53, GZMB, ADRA1B, SERPINA3, ACTN2, CR2, CTSL, CHIT1, PLK1, F3, CLCF1, PIP4K2C, SLC12A8, RIPK2, NUSAP1, BCHE, LRIG3, TUBB4A, MIPEP, TWIST1, PRAME, CD1E, SPINK5, CDC20, PLK3, EPCAM, NLGN4Y, FCER2, ITGB8, SERINC2, NELL1, CTSB, PPM1J, E2F1, SOX17, FCRL3, FPR1, SULT1A3, TNNI3, PRDM8, PERP, PTHLH, VIP, CD24, GNA15, FOXC1, PXDNL, CPT1B, IL24, MKI67, PDZK1, CYP2E1, FGFRL1, COL23A1, KCNK5, SOD2, LAMB3, RXRG, SFN, MAGEA3, MMP1, TAFA1, JPH3, XCL1, BAMBI, TOP2A, TPX2, KCNT1, TIMELESS, USP9Y, BMPER, TIPE3, PRSS12, OLR1, APOD, WNT11, HEPH, GATA3, SOX10, PENK, ITIH5, ALKAL2, NECTIN4, MOXD1, DMC1, ECEL1, TGFBR3, SFRP2, STAR, COL20A1, FOSL1, UCN3, FCRLA, SLC35F1, SLC30A3, ALDH1A2, MAN2C1, TPSAB1, PLA2G4A, SCARB1, CPT1C, SLC44A3, HAND1, ENDOD1, TACC3, FGF19, RAD51AP1, EYA4, COL9A3, MDM4, CXCL11, IQGAP3, FANCI, CLEC4M, SLC17A5, APLN, IL1RAP, AURKA, ANXA3, SYNPR, MYBL2, CABP4, PBK, LAMC3, FCRL1, ATP23, S100A1, NRXN3, VTN, NCAN, SERPINB6, OR2I1, AURKB, EXO1, KIF20A, PHLDA2, TOP1MT, MUC15, FBN3, CCNB2, CTDSP2, RDH10, MS4A1, SYNJ2, MARK4, DCTN2, ANOS1, MMRN1, SLC16A4, TPSB2, FSTL5, PTX3, MARCO, NAMPT, TUBA3C, PIWIL2, CDC45, ANLN, GABRP, NR4A2
